Source: Rummagene, which extracts columns of genes from supplementary tables. Genes are given as human symbols even where the study used another organism, and not in the table's order.

Genes (13): ARHGAP25, FAAP20, FGF12, HOXD3, MTLN, NDUFS2, OTOG, RFTN1, RP1, SLC16A3, TMEM88, UQCRC1, XAF1
Column: 13148_2024_Article_1777.nxml-Table_1-Gene_name

Genes (318): AARD, ACACB, ADAM12, ADAM22, ADAMTS8, ADGRG6, ADRA1A, AGPAT3, AK8, ALCAM, ALDOB, ALK, ALKBH5, ALX4, ANO2, ANO8, AOPEP, ARFGEF2, ARHGAP25, ARID1A, ARID4A, ARPP21, ASAP1, ASAP2, ASTN2, ATP2B2, ATP5MC2, ATP8A2, ATXN7L1, AXIN1, B3GALT4, B4GALT1, BAHCC1, BMP10, BNC2, BRD1, BRD4, BTLA, C10orf90, C14orf132, C1QTNF1, C1orf54, C2CD4C, C5orf47, CAND2, CARD18, CARD6, CBFA2T3, CCNG2, CD40, CD9, CD93, CDCA2, CDIN1, CELF4, CEP70, CEP85, CHRNB4, CHST14, CIB1, CIMIP2B, CIRBP, CLCNKA, CLDN5, CNGB1, COL27A1, COL2A1, COXFA4L2, CPLX1, CPNE4, CRCT1, CREB3L1, CTNS, CYP1A1, CYTH3, DCDC2C, DCUN1D5, DDX27, DGKZ, DIP2C, DLGAP1, DLGAP2, DLGAP4, DLL3, DLL4, DNAH17, DNAJC13, DPCD, DPP10, DPP3, DPP4, DQX1, DUSP4, DYRK1A, EBF1, EBF2, EIF1AD, EIPR1, ESRRB, ETV6, EYA4, F7, FAAP20, FAM163B, FAM184B, FBXW8, FES, FGD1, FGF12, FGF5, FGF8, FHIP2B, FKBP10, FMOD, FOXC1, FOXH1, FOXP4, FYB2, GABBR1, GHDC, GLB1L2, GNAO1, GNG11, GOLM1, GP5, GRB14, GRIA2, GRK5, GSDME, H4C11, HACD4, HEYL, HGF, HHEX, HMSD, HOXD3, HPD, HSF4, HYAL2, IAH1, IFFO2, IGSF3, IHO1, IL18BP, INPP5D, IRF7, KCNQ1, KDM5C, KDM6B, KHDRBS2, KIAA0319L, KIF1A, KIF25, KLHL34, KLHL6, KRTAP20-3, LAMP3, LDLRAD4, LMBRD1, LMO2, LMO4, LMTK2, LONRF1, LOXL2, LRCH1, LRP5, LSP1, LTBP4, LYRM4, LZTS1, LZTS3, MAML2, MCAM, MCF2L, MDFIC, METRNL, METTL16, MGMT, MINK1, MSRA, MTLN, MX2, MYH13, MYOD1, MYPN, NBN, NCOA7, NCOR2, NDUFS2, NEURL1B, NFIX, NHERF2, NOTCH1, NR2F2, NTHL1, NUCB2, NUDT13, NUP214, NYNRIN, OBSCN, OCA2, ODF2, OTOG, OTX1, PADI1, PCSK9, PDE4D, PDGFD, PDGFRB, PFKFB3, PITX2, PLXND1, PMEPA1, POU5F1, PPFIA4, PRDM6, PRDM7, PRICKLE2, PRKCA, PRKCH, PRKN, PRR35, PRTN3, PSMA8, PTPDC1, PWWP2B, RAB11FIP5, RAB32, RAD51B, RADIL, RAP1GAP2, RARA, RASA3, RASGRP1, RERE, RFT1, RFTN1, RFX8, RNF111, RNFT2, RP1, RPH3A, RPH3AL, RPTOR, RRAS2, RRBP1, RTP4, RUFY3, SACK1F, SACS, SASH3, SBNO2, SCN10A, SECTM1, SELENOV, SEPTIN9, SETD3, SFRP2, SH3BP2, SH3BP5L, SHC1, SHH, SIM1, SLC12A8, SLC15A3, SLC16A3, SLC17A9, SLC1A2, SLC38A10, SLC6A6, SLC8B1, SLC9D1, SMG6, SNCB, SORCS2, SOWAHD, SP140L, SPATA18, SRPX2, ST6GAL2, STAT6, STK35, TACR3, TAFA3, THAP12, TMEM127, TMEM88, TNFSF9, TNIP1, TNXB, TRIM15, TRIM31, TRIM67, TSC22D3, TTBK1, TTC23, TTYH3, TUBB, UGT3A1, UPP1, UQCRC1, VAMP5, VILL, VPS37B, VWF, WFDC1, WFIKKN2, WNT9A, WT1, WWP2, XAF1, ZBTB25, ZFP57, ZMIZ1, ZNF488, ZNF532, ZNF710, ZNF787
Column: 13148_2024_1777_MOESM3_ESM.xlsx-table3-Supplementary_table_3_Genes_associated_with_the_significant_DMRs_of_the_primaryN_and_primaryCM_case_group

Genes (34): BEST2, BRD4, BRSK1, C4orf33, CCDC124, CCDC141, DPY19L4, EBLN1, FHOD1, GNAI2, HOXC4, KLHL35, MAEL, MAP3K15, MYBPH, PITPNA, POU6F1, RAET1L, RPAP1, SEMA6C, SHISA5, SMARCA4, SPATC1L, SPTBN4, STK11, TCF20, TRIM5, TRIM61, UGT3A1, WDR86, WHRN, WNT6, ZIC4, ZNF516
Column: 13148_2024_1777_MOESM3_ESM.xlsx-table3-Unnamed_1

Paper: PMC11585171
